Source: Rummagene, which extracts columns of genes from supplementary tables. Genes are given as human symbols even where the study used another organism, and not in the table's order.

Genes (19): CATSPERT, CHI3L1, COL11A1, EFCAB13, ERBIN, FLVCR1, GTF2I, HNRNPM, IFT88, MCTP1, NF2, PCCA, PLD1, RAB11FIP3, SLC38A10, STX12, TASP1, UROS, ZDHHC20
Column: fgene-13-947120.nxml--Gene_name
Caption: the top 20 circRNAs showing significant upregulation or downregulation by log2FC are shown in **Table 1**  Top 20 dysregulated circRNAs in AS-BMSCs compared with HD-BMSCsALS2CR11GTF2IPCCARAB11FIP3IFT88CTNND1,TMX2-CTNND1CHI3L1FLVCR1NF2EFCAB13ERBINHNRNPMSLC38A10UROSPLD1STX12MCTP1TASP1COL11A1ZDHHC20

Paper: PMC9299369
